Paper: PMC2736962
Source: Rummagene, which extracts columns of genes from supplementary tables. Genes are given as human symbols even where the study used another organism, and not in the table's order.

Column: 1743-7075-6-33.nxml--Unnamed_0
Caption: SOD and catalase (p < 0.05). Cardiac levels of cytokines are presented in Table **6**  Cardiac level (pg/mg protein) of inflammatory cytokine (IL-1beta, IL-6, TNF-alpha and MCP-1), and anti-inflammatory cytokine (IL-4 and IL-10) in non-diabetic (Non-DM), diabetic mice consumed normal diet (DM), 2% caffeic acid (CA) or ellagic acid (EA) at 12 weekIL-1betaIL-6TNF-alphaMCP-1IL-4IL-10
Genes (5): TNF, CCL2, IL6, IL10, IL4
